Gene lists read by software from the paper's tables and supplementary files (Rummagene). Names were converted to human gene symbols, whatever the organism studied; row order is not kept.

Genes (13): UXT, CYP1A1, LURAP1L, MCFD2, TPCN2, CDH2, YWHAZ, ATF5, ACTB, TNFRSF9, PLAU, TKT, TPI1
Column: pone.0246679.s008.xlsx-Primer-gene_symbol
Caption: Detailed information about DEGs including IDs, name, description and statistical information are shown in **S2**  Characterization of primers used in qRT-PCR.(XLSX)  Click here for additional data file

Genes (76): BLVRB, UGDH, CORO1C, XPNPEP2, UBE2L6, S1PR3, VNN1, ALDH1L2, F11R, CYP1A1, EPS15, CFH, GCGR, ABCB6, CFHR5, PSMD2, PLCD4, SWAP70, NQO1, GOSR2, AMPD2, TKT, RIGI, APOF, PKLR, FKBP4, GPI, HNRNPH3, GNS, DHX8, SLFN11, CD82, BTG1, CYP3A4, SGPL1, ADH1C, MAPK6, TPI1, TUBB4A, TXNDC12, SLC17A1, SULT1A1, HSPA8, A2M, ANKH, SEMA4B, C6, GSTA3, CBR1, FBXO44, STIP1, FECH, TCP1, STAT3, GSDMB, PHGDH, GHR, PRCP, CD59, ACACA, RPL37A, HSPB8, SUCLG2, IGFBP2, TFRC, GSTM3, KLKB1, CTSC, HPX, RNF10, C5, CTTN, SDC2, ATF5, FOLR3, AMT
Column: pone.0246679.s009.xlsx-CONHCvs_CONLC_DEGs_Deseq2-Gene
Caption: about DEGs including IDs, name, description and statistical information are shown in S2 and **S3**  Details of differentially expressed CFP-responsive genes.(XLSX)  Click here for additional data file

Genes (78): CD84, SLC15A3, EEIG1, SLC43A2, DMTF1, HNRNPH3, TNFRSF9, TNFRSF21, CCR1, SLC26A7, DDC, ZC3H12A, IRAG1, IL21R, LYZ, CBR3, RMDN3, ORAI2, EXOC3L4, DCN, NEXN, UGCG, NR2F1, ARSK, SELENOK, CPM, RASGEF1A, SCPEP1, TMPRSS7, GNA15, HSD17B13, ALOX15B, KCNJ8, LAMP1, CYB561A3, SUGT1, KIAA1549, TOMM5, REC8, CTSH, CCL28, SLC15A1, CLDN4, ALDH1A2, CRAT, COMT, SULT2A1, AAMDC, SHROOM3, RELB, ULBP3, ADIPOR2, TP53RK, TTF1, SPRY2, LRRC3, PLAU, LYPD1, KCNAB1, SARNP, FLVCR2, ACTA2, MCAM, CCND1, TAGLN, KCNC4, AGR2, ARSG, PSMD6, TREM2, DPP7, ASPN, SMC2, FCGR2A, IFI6, CLEC4E, RNF146, PKIB
Column: pone.0246679.s009.xlsx-GLYHCvs_GLYLC_DEGs_Deseq2-Gene

Paper: PMC7880452
